Paper: PMC7098486
Source: Rummagene, which extracts columns of genes from supplementary tables. Genes are given as human symbols even where the study used another organism, and not in the table's order.

Column: mmc2.xlsx-Kgg_Quant_NGN2_AAVS_-_WCL-Unnamed_2
Caption: in proteome abundance, with the abundance of <6 proteins of the 7,223 proteins quantified (**Table S1**)  Table S1. Total Proteome, Total Phospho-Proteome, and Total Ubiquitylome Data for ParkinWT and ParkinS65A iNeurons with or without Depolarization, Related to Figures 1 and 3
Genes (1323): TMEM214 RPL18A PSME3 VDAC2 VPS4B RCBTB1 TXNDC17 MAP6 GLG1 CHAMP1 LARS1 GSPT1 PTK7 ADAR HOMER3 MTA2 TMPO RFTN1 USP1 COPS5 MBD3 RIMOC1 EIF2S2 RPL10A EIF5AL1 BRD4 HMGB3 ABCB6 BAG2 SMARCAD1 GAPDH MAP1B ACTR8 KRAS PELP1 MDH1 GTF2IRD2B PIP5K1A PDCD6IP BZW2 USP16 CFDP1 TOP2B MICAL1 PFDN2 LBR CMBL GPS1 ZNF84 PDCL3 PGK1 KIF5B DCUN1D1 PKM CCT2 ATF7IP REEP5 NCAM1 TPR RPS19 ENSA STIP1 AP1M1 CTNNA1 QRICH1 AFG3L2 NEDD4L NCAPG NCKAP1 FSCN1 LMBRD1 RAP1GDS1 VDAC1 LTA4H MYH10 CYB5R3 MAP2K6 RPS17 NEFM PITPNB PPP2R5D SRSF7 AGTPBP1 SDC2 SRSF8 CCL5 TPT1 MED20 GANAB IMPDH2 IGF2BP3 HDGFL2 UBE2D4 PA2G4 SH3RF1 FYN VCP SF3A3 EIF4A3 TTLL12 HNRNPK USP13 ILF3 DZIP3 CNN3 TSNAX RPS7 AFF3 LAMTOR1 FBL CADPS UBL5 DHX9 BDKRB2 KDM3A CYB5R1 CD46 TMEM9B RAD23B ASIC1 KPNA6 ACBD6 CCDC50 ZFYVE28 TUBA4A MTX1 XRCC5 ERVK3-1 MYEF2 CLIC1 IARS1 SLC43A3 MCL1 SPOP CCT8 ARHGAP23 PABPC1 ABHD2 RDH11 TMSB4X PGRMC1 SLC1A5 USP48 JAKMIP2 PDLIM3 LSM6 GRIA3 SNRPA VPS45 SRP14 WDR47 CDC123 KIRREL2 USP14 POLR2B SCAMP3 RPL29 RBFOX2 SRGAP3 CPSF6 CELF2 NASP HMGCS1 HAPSTR1 TMEFF1 SELENOH CTNND1 PI4K2A NDUFS2 PCLAF ACADVL COX4I1 PLPPR3 PITHD1 ZCCHC3 CCP110 ACTL6A SLC18B1 HNRNPH1 RTN1 VPS26B PGD FSD1 TPI1 NOVA1 RANBP2 FURIN TCP1 UBE2E1 RBBP4 SRPK2 RPL11 MAP4 ALG10 NOMO2 NEFL FLNC NPM1 SKIC8 EBF4 NPDC1 ITM2A ARF6 HNRNPDL MAP3K7 YWHAE ATP5F1B BRAF FARSA DPYSL2 PPP1CA GNAO1 SNRPB2 PRPF31 GNAQ ZC3H11A H2BC5 NR2F1 CBX3 CCT6A HNRNPUL2 CDC42 INSR HSPA4 SUMO2 FAU PHF5A ATP2B1 PCBP1 RPL13A GOSR2 TRIP12 NSMCE3 SSRP1 COPS3 ACSL1 SET APMAP CHD7 ANXA6 JAK1 RPL3 RPL22 AFAP1 ITGA7 YIF1B HNRNPC ST7L PNMA2 S100A11 FUBP1 KPNA2 ADRM1 CHMP5 PSMD1 AHCY DDTL PSMC1 EIF4A1 TOLLIP INTS8 CETN2 USP10 COPA ATP8A1 H1-3 PSMD12 TUBA1A NDFIP2 HMGA1 NSFL1C PPM1G ARPC2 BCAT1 DHX15 YARS1 PUF60 UBE2L3 CTNND2 NPEPPS NSA2 SRP54 IMMT IGSF3 FAF2 CCT4 UIMC1 ZRANB2 ASNS TXN TMEM41B EPS15L1 YIPF3 EPB41 AP2A1 VCPIP1 ATOX1 GTF2E1 EIF3J CKB LARP4 FXYD7 CFL1 RAB1A C9orf78 EZR ARPP19 PSMC2 SLC7A5 CASP3 SUPT16H ACOT7 TMEM59 ERH CAPZA2 MACO1 PSMA4 KARS1 WBP11 RAN ZPR1 ARL6IP6 EPB41L5 BMPR1A RCCD1 RPS5 ATP1B1 SRSF1 ARPC5 AP1G1 CORO1C RPS15A AP1AR SLC25A6 ADD1 PGAM1 XKR7 RNF5 DCTN3 SMC1A RBMX TIA1 SEPTIN6 TEAD2 PDIA4 TBC1D17 RUSF1 PGAP1 MATR3 COTL1 SRPK1 H2BC11 SEPTIN11 GDI1 YY1 GDI2 SCG3 TASOR LRCH4 MAP1LC3B2 RPS3A VPS26A TSGA10 ANP32E EIF3I BAZ1B RPSA CDS1 MAPRE1 AGFG1 RPS11 BMERB1 FRMD4A UBE2V2 PAICS CHTOP VAPB DACH1 HARS1 SPTAN1 FDPS BAX POU3F3 SFPQ RPL6 SRPRB ABCD1 MYL12B UBE2Z WDR82 MAPK8IP1 PSMC3 RNMT FKBP8 HDGF PLEKHM3 TMSB15B DYNC1LI1 MFN1 MARCKSL1 MTCL3 CLIC4 STMN1 DPY30 OSBPL9 BDH2 RALY SOX11 GCFC2 PTMS NEUROD2 ABCE1 ZMYM2 ECD AUP1 RPLP0 CBFB TMA7 EIF3M LDHB H2AZ1 ASAH1 BUB3 RTCA ATXN10 FASN CHMP1A PDCD5 HSDL1 WSB1 AKT3 HNRNPL ADGRG1 SEMA5B CPNE3 ARPC1A IGF2BP2 CTBP1 BRSK1 NUDT10 RPS4X ANXA5 RUFY3 UBE4B HPCA HNRNPA0 RPS21 SUMO1 POLA2 FKBP3 DNAJA1 POLR2F ADH5 MDH2 ZNF451 NAV1 ADK NUDT21 LDB3 BIRC6 BCOR RPL27 MLLT11 SAE1 ASMTL ACLY PPP4C PLEKHA6 USP5 HTATSF1 RPS14 RPS3 GPRASP3 EIF3K ACTG1 MLX ARMC1 KLC1 DDX19B GSTP1 PARP1 SARNP CLTA ZMYM4 DPYSL5 RAB6B CTPS1 TSC2 STAM2 SMG9 H1-10 SCCPDH PDIA3 EPHX1 HAT1 PCNP TUBB3 BCR SLC35G2 DCAF6 ATAT1 PTTG1IP GRM4 DNAJC7 UBA3 RAP1B TSC22D3 VAMP2 NCDN STAM PCTP GRSF1 MAP1S HNRNPH2 DBI CELF3 CBX5 EWSR1 CFAP20 USP7 SLC44A2 ATXN3 ITPA TCEAL4 ATP5F1A PSIP1 GNAI3 SGTA PRDX6 VARS1 GDAP1 PPDPF TCEAL9 HMGB2 NME2 PCNA CNP IGF2BP1 SLC7A1 MACROH2A1 MYSM1 SNRPA1 S100A13 MACROH2A2 CDC34 IFT172 PRKD1 FAM174B CCT7 RPL7 TFG PRDX2 PTBP2 TALDO1 CHMP1B NUDT16L1 MRE11 ZEB2 EEF2K TAX1BP1 TSN SLC17A7 POLR1B DNAJA2 TARDBP TRIP4 ZEB1 PIMREG RPLP2 PSAP KRR1 LMNB1 BUD23 SIDT2 PIK3C2B GSR PSMG1 RPL14 GRB2 ARFIP1 TDP2 EIF3H CXCR4 SCD GAP43 DDB1 COPS7B GGA3 SNCG UBA2 KNTC1 PHC2 P2RX3 RTN4 COX7B TBC1D4 RBM25 RPS6 FUS PLPP3 ATP5PD SQLE CAND1 FAF1 VTI1B MED18 HYPK PSMA2 RAC1 ELFN1 PSMD11 AARS1 RPL13 RCC2 PHB2 VIM SARAF ATP1A3 PSMA3 UCHL5 TPM4 PRDX1 EIF2B1 TBC1D5 NFYB PFDN1 LMNB2 WDR6 PLCB4 CRMP1 ORMDL2 EIF4EBP1 PSPC1 PRKDC NACA MGRN1 PSMD3 ENO1 NGLY1 CHD4 DDX3X UBFD1 CALM3 AZIN1 ECHS1 H4C1 WBP2 LSS TOM1L2 SPTBN1 NEDD8 DOCK7 MBOAT7 GNE HNRNPUL1 FAM171A1 DYNC1LI2 TP53INP2 FIS1 NAPB PSMC6 GORASP2 TIMM50 TLE1 PRDX5 THOC3 PABPC4 DDX17 SC5D MTA1 UBE2L6 ATAD1 WASHC4 OR4B1 TBP CALR UBE2E3 MYCBP2 PRXL2A PLCXD2 PNMA1 ZNF146 PDCL TCEA2 BCAP31 TRIR PCM1 RPS2 MAT2B TCEAL2 ENC1 PANX1 RBM12 ATP5MG MOAP1 PGAM5 ST7 PCBP2 VDAC3 MIOS DUSP14 RPL18 PAFAH1B2 RABGAP1 ARID1A RBBP6 UBTD2 TAF6L P4HB SPECC1L IGF2R HNRNPM TP53BP2 TTYH3 CMSS1 BEX4 HSPA8 USP12 RBM17 DBN1 EIF4G2 OTUD7B CLN3 ALDH7A1 GNG5 CRABP2 REEP2 USP47 NAE1 ANKLE2 EPS15 RNF146 LASP1 TRO CSDE1 TOMM7 DPYSL4 RPL9 KIF1B FABP5 INTS14 TMUB1 KHSRP CCT3 THOC6 NBEA MTCL2 SLC9A9 SEPTIN9 HNRNPD RTN3 TBC1D15 CHRNA3 CD47 H2AC18 DHX29 DCX ZMYM3 PSMD7 UBE2O SLC16A1 MAPK6 ACTR2 ABHD6 BAG1 PUM1 KIRREL3 SH3BGRL3 PDE4DIP SREBF2 SNN UBE2K XRCC6 C18orf32 CASC3 PHGDH UBXN1 TCF12 UBE2S PFN1 RPL12 MXRA7 PREPL MYO5A VAT1 NKIRAS1 PRAF2 HNRNPU ARMCX3 TBCB NOSIP EIF4G1 RPL23A CPE UBE2F SLK UBE2J1 PSMD10 RPL4 RNF10 PSMA1 HNRNPF CAP1 PEX19 DAZAP1 RAD51 PPP2CB BRAT1 CPLX2 NPLOC4 UBE2G1 USP11 YWHAG WDFY3 GNAS CUL5 DHPS SS18 NAP1L4 UBR3 FANCD2 SRSF6 PEBP1 CTTN PTBP1 TSLIG3A VPS25 PNN BASP1 XPC IFNGR1 CMTR2 EMG1 PRKCI TMSB10 MFN2 SRSF5 NUMA1 ARL8B ALG2 AP1B1 RABGEF1 GPRIN3 EPB41L3 PSMB5 PRMT5 SPAG7 HGS MPRIP TOMM40 CNR1 RSF1 SLC25A12 TCF25 MSN SMU1 SPSB4 ACTR6 PSMD9 ZFAND6 PABPN1 JPH4 UBE2C LARP1 RRM1 XPO1 RAD18 RHBDL3 KPNB1 RPL24 HNRNPR TCEA1 FNBP1L UBAC1 MFAP3L UBE2M SIN3A ACTR3 TOMM70 ATP9A TRIM71 PLAA NUDC RPL30 HCFC1 SND1 GIGYF2 UBE2T ANKFY1 CLIP3 PLCXD1 SYNCRIP SNX30 LRRC59 ZFYVE16 ELAVL2 PHIP RPL7A RPL21 YOD1 UBE2N CUL1 GNAI1 ARMCX1 TRABD RPA1 CDC37 NUP107 LRRN1 IPO9 CANX AMD1 COPG1 TOMM20 ELP3 APEX1 OPTN USP22 KCTD7 ITM2C NUCLEOLIN OCRL SIAH2 RPL19 GTF2I EIF2B3 NOLC1 ITM2B CDK5RAP3 DHCR7 PFKM COPB1 AK1 PARK7 SEC62 ZC3H14 BTF3 NONO RPL10 PPP1R17 RTL8C NKIRAS2 COPG2 PPIA TRAPPC13 HSP90B1 MAPK7 RPS13 ITGB1 UBR2 TERF1 NOVA2 HNRNPA3 HIKESHI RNF114 YWHAB ADNP OSGEP AAR2 RAD1 AP2M1 PPP1R12A GGA1 RNF185 SMC4 UBXN7 NTPCR ZMAT2 MAP2 GREB1L FADS2 RIOK3 POLR1A HUWE1 PPP1CB ATP5PO RBX1 CDC16 HDAC2 EIF1B UCHL1 API5 CRIPT PMS2 AGPAT5 NMD3 TRIM28 CBX1 TNPO1 SPRTN EEF1G CUEDC2 RNF220 UTP15 WAC YWHAQ RASD1 NSG1 UBA1 RPS28 SLC6A8 RPL26L1 YWHAZ ESD COPE XIAP DCHS1 EEF1A1 RPL15 PSMA6 DNAJB12 DAG1 HNRNPAB MRPL20 ZC3H15 EDF1 EMC10 SNX3 KIDINS220 SNRPD1 POLR2G AKR1A1 EPRS1 INA CUEDC1 RPS20 HNRNPA1 TRIM32 MAT2A PSMD4 SRP9 DBNL ILF2 YWHAH PAPSS1 H2AX ACTR10 CISD2 SH3GL1 KCTD10 HMGN2 IDE YEATS4 SMC3 EIF3E EPM2AIP1 EIF4A2 LINGO1 CSNK1A1 LRRC40 GPM6B HK1 PEG10 MACROD1 HP1BP3 DDI2 GIPC1 TNFAIP1 PLCG1 PRPF19 HDGFL3 ECPAS PAFAH1B1 MORF4L1 OARD1 POLI SNU13 OLA1 NCALD UQCRC2 MAP1A HTATIP2 UBQLN2 TGFBR1 CCDC6 NDUFA8 SRP72 SRSF9 GABARAPL2 SEC11A KDM5B RAB8B BAG6 RTRAF NCAPH STOM CLPTM1 U2AF2 SAR1A FARSB MAGED2 G2E3 GMPS ATP6V0A1 DIP2B NDFIP1 OTUB1 PFDN5 HSPD1 NSF H3-4 RAB11B NAP1L5 ANP32B NPR2 CTSB SPIN1 ABHD17A SBDS RRP15 CBX2 SF3A1 SSB BRCC3 SFT2D3 EIF2B4 TRRAP CARHSP1 GLYR1 SLC25A3 HSPA1A SMARCC1 SKP1 PSMD2 NUCKS1 GOLGA7 YBX1 MYO6 ASCC3 KIF5C DNAJB6 EPN2 TRIM33 SEC31A TMBIM6 WWP1 ARL6IP5 YIF1A SMN1 HSP90AB1 MEX3C LDHA MAB21L2 BTBD1 RBM26 BTN2A1 SPART RO60 JAM3 PYGL GOLT1B ARHGDIA TCAF1 FN3KRP GPN1 CMIP SLC3A2 PTGES3 SHISA6 MIB1 SMARCA4 DNAJC6 NAA15 CHIC2 PPIL4 MTPN CAPZB RNF24 XPO7 IRF2BP2 ARIH1 CDC50A NAP1L1 RPL8 RDX PDIA6 PSMD8 HSP90AA1 UBE2H UBXN4 UBE2G2 NISCH RBP1 XPNPEP1 SCAF11 UBE3A TERF2IP JAM2 TDRKH TBCA DDX5 RPS25 UBR5 TP53I11 CEND1 CMPK1 DAPK1 TECR IDH2 SHMT2 PTPRO PTPN23 WRNIP1 TKT CACNG4 ATXN2L TMEM200A SYT1 KHDRBS1 SNX2 CMAS COX5B USP24 ELAVL3 KIF21A MAPRE3 TADA3 CHMP4B TXNIP USP34 ATP2A2 ZNF629 PFN2 UBTF ITGA11 ADAM17 STX7 RHOT1 ZUP1 PPP2R1A PLD3 XPOT YKT6 TXNL1 DDAH2 SDCBP ST13 SNRPG USP19 SCAF4 PPP1R14A HMGB1 ADAM9 VANGL2 DDX1 UBE2I EXOSC5 TLE3 FAIM2 LSM7 CLASP2 SAFB2 DYNC1H1 PCNX3 TRAPPC5 USP9X PWP1 RPL17 S100A10 DHX32 RAD23A CPSF3 RBM10 TARS1 AKR7A2 UBE2R2 MAGED1 APP SYNE2 RPS27A ARCN1 LAMB1 PSMD13 SNAPIN RPS12 OTUD7A TAGLN2 ADAM10 SAP18 OBI1 PSMD14 ATXN7L3B SF3B3 STRN3 FZD1 HIP1 UBE2NL MYL6B CLTC SGTB LGALS8 CEP170 STXBP1 LRRC41 HSD17B7 FKBP1A ATIC THYN1 HERC1 UBA6 LEO1 EEF2 DDX39B ARL3 GNA11 SLC12A7 MARCKS NDN DCAKD SERPINH1 TRAPPC3 ACOT13 NEUROG2 POLR2J TUBB SCP2 ANKRD13A ILKAP MAGED4 SUGP2 RPS10 TYRO3 FKBP4

Column: mmc4.xlsx-Kgg_USP30_KO_Mito-Gene_Symbol
Caption: total protein at each time point (Figures 5C–5F, S5B, S5C, S6A, S6B, and S6D; **Table S3**)  Table S3. Proteome Abundance, Phospho-Proteome, and Ubiquitylome Data for Mitochondria from USP30+/+ and USP30−/− iNeurons with or without Depolarization, Related to Figures 5 and 6
Genes (1052): CYB5R1 FADS2 RHOU TMEM181 EIF3A SLC35B2 ABCC10 RPL4 SEPTIN7 CDK5RAP3 UBE3A SMIM18 GALNT17 RAB24 NEURL4 USP33 SLC43A2 ATP5F1B SCN3A KIDINS220 SLC66A2 CRABP2 PSEN1 ABCC9 AGPAT4 PSMC2 CASK RPL6 SVIP DLL4 STXBP1 BORCS8 YKT6 DHPS ADD2 UBE2T RABAC1 NNAT DIP2B TMEM230 FASN TMBIM6 SARAF ST13 PIP5K1A PKM CADM3 BUB3 COX6B1 OPTN ELAVL2 TBCA FAM131B UFSP2 HM13 SLC2A1 CDC50A TMEM44 RAC1 CD46 TAP2 ABCA3 TBCB UBE2D4 VTI1B HSD17B12 CERK ELAVL3 MGRN1 CPNE3 PSMC3 RPL27A ST3GAL5 NRAS LDHB SLC39A3 ACTG1 FAIM2 SCD DNAJC16 ADAM9 CDC37 PTK7 XKR4 SLC17A7 TAX1BP1 CD276 ACBD3 SKP1 UQCC6 LRRC57 ELFN1 PIK3C2B UBR2 PABPC4 ZFYVE28 DHX36 MYSM1 EPRS1 TOLLIP SCAMP4 MINDY2 RPS27A SLC29A1 NRXN2 KIRREL3 PCDH9 SERINC1 SLC35A1 RPS10 SEPTIN3 MDH2 EMC7 RTRAF ZFYVE16 EPN1 ARL8B CCDC50 IDH1 MVP TMEM128 DCUN1D1 LRPPRC PSMB2 DVL2 ARCN1 YWHAQ SV2B SLC39A10 EXOC1 SAP18 PSMA4 MTARC1 SPAG9 STMN3 MAP1B FLVCR1 HMGCR SLC44A2 CLIC1 SEPTIN11 DDAH2 RABGEF1 GOLT1B PTP4A1 ATP9A MAP4K4 SMARCA4 ABCC4 ZDHHC17 F2R SGTA PPFIBP1 CELSR2 RPL7 ANKRD46 ATP13A2 DOCK7 AGPAT5 RNF24 COPA COPZ1 DOCK4 ASCC3 HSP90AA1 TCEAL2 CNP CTNNA2 DBN1 EPN2 PPP2CB PRDX1 SNX12 INA IGF2R STIP1 APPL2 ATP2A2 MFN1 ATP5F1C CACNG4 MORF4L1 NCAM2 COXFA4 PITPNA REEP5 NEDD4L STX12 ATAD1 TXNDC17 ALDOA EEF2 SQLE MTFR1L DYNC1H1 NT5C3A RNF157 SLC75A1 NSG2 UBE2V2 CUL5 SLC18A3 ANAPC5 CKB SEC22B AP2A2 SESN3 OLA1 GORASP2 EPB41L2 MCL1 GK ZDHHC5 MIMS2 EML4 LSS GPRC5C CTXN1 RNF38 STAM SLC2A3 BIRC6 IGF1R GPRIN1 TUBB2A CADM1 TBC1D24 PLEKHO2 CFL1 SLC1A4 LMAN1 SELENOS SLC25A5 DHCR24 NEDD8 MRPL20 JAM2 RPL18A AIFM3 ITGB1 PSMA1 CLN3 RAP1GDS1 ITCH DHCR7 DPM1 PFN2 DNAJC21 SYNJ2BP RPL22 HMGB3 PEX19 DPY19L4 SLC16A1 EPS15 TRABD TBC1D17 TPM2 GABARAPL2 BCL2L1 DNAJC7 SDK1 SCAMP5 HNRNPM ABCD3 VAMP7 PTRH2 MCOLN3 CCT6A PLXNA3 VDAC2 SLC1A5 PIP4K2B PSMC6 VANGL1 ATP5PB AP2B1 CDH6 PDIA4 TECR HMOX2 SLC27A4 HUWE1 ACACA EIF3H PCDH19 ATP6V1A PTGES3 HACD3 NDUFB6 RAB3D NCAM1 PSMB7 TMX2 STX2 CTSB CFAP184 MFSD1 VPS26B POTEF MAIP1 NEDD4 TOMM5 MGST2 RASA3 KIT VPS41 TPM3 ADGRG1 PARP1 CDH2 RPL27 STAM2 DSTN HERC1 KCNB2 DUSP3 PDIA6 PRKAG1 DNAJC13 HSPE1 RHBDL3 PPM1B ITGA9 ELOVL4 COA1 DNAJC5 FIS1 SEPTIN9 TOM1L1 THSD7A MXRA8 PSMB3 PSMD3 RPL9 SEMA5B CALM3 ITM2C SLC38A7 PSMA6 MAGED2 ARMC1 TUFM PTPRF HSPA1A ACTR3 SYT4 PSMD10 LRRN1 GNA11 TMEM192 RPN1 CCT3 CLCC1 SPTBN1 PTPRS GALNT15 EIF2S3 PEBP1 GRIA3 EZR ST7L ABCA1 UBA1 PSMC5 NFASC RP2 H2AX YWHAE CLTC SYN1 FNDC5 GRM4 WLS ATP9B STT3B NONO YWHAZ GPM6B SV2C CXCR4 GAPDH CANX ACTR10 TM7SF3 LAPTM4B DCHS1 UBTD2 SCN3B BRAP ATP11A GNAQ HSPA8 GOSR1 ADGRA3 HMGCS1 PLCXD2 SLC43A3 GPHRA SLC12A4 RGS20 PABPN1 CACNG8 MARCKSL1 BASP1 RAB39B EIF4A1 LMBRD1 CHIC2 UCHL5 BTN2A2 EPHB2 CTNND2 SEMA4C ATP13A3 DNAJB12 MIB1 TMEM165 APH1B GDI1 CARD19 WRNIP1 ZDHHC3 OSTM1 RPL24 ADRM1 PRDX2 NAV1 PCM1 CNTNAP2 HID1 GPR155 STMN2 RAB39A BET1 CLIC4 USP5 DNAJC11 CCDC14 EPB41L5 TTC19 DARS1 PLD3 PIK3C3 RAD23A TUBB3 MFN2 CTNND1 JKAMP CEMIP2 TPI1 SBDS FKBP4 RHOB BMPR1A BSG YBX1 FYN CS CPT1C RPS3 CUL3 NMNAT2 RALA RAB35 VDAC1 TIMM21 MAGED1 RBX1 NRCAM PCNA YWHAB DRD2 UCHL1 RPL23A TCP1 DNAH2 NTPCR EPB41 SLC1A2 MACF1 GPR162 ENC1 RAB1A SLC45A1 GNB1 ACSL4 RNF145 TPD52L2 SYT7 ARMCX3 RPS3A PNMA2 ATP2B1 PFDN6 TDRKH SLC18B1 OTUB1 PLPPR3 VPS4B LAMTOR1 SMPD3 ENO1 ABCD2 CNR1 PCDHGC5 CCT4 CLPTM1 TMEM132A PFN1 ACLY DNAJB6 SETSIP VCL HSDL1 JAKMIP2 PHB2 RBCK1 IGF2BP2 RNF122 GPAM UBE2F ARL8A DDI2 HDLBP TBC1D9 STX1A RECQL CLDN12 TMEM179 PSMA2 TRIM32 SIDT2 ROBO1 RPL3 ACTN4 MTX3 PEX11B UBE2G2 SLC26A6 GNAZ NBAS SCP2 LDLR DAG1 ITGA5 BDKRB2 GDI2 USP13 CSDE1 KPNA6 PCDHB2 BET1L VCP H2BC1 GNG5 RAB6B ARL6IP5 PTTG1IP YIF1B RAD23B LIN7C STMN1 HIP1 FNBP1 TMEM169 HK1 LIMA1 FZD1 SLC4A7 MINDY1 RTN3 RHOBTB3 NDFIP1 RPS12 EIF1AY XRCC5 PPP2R1A MCOLN1 SNRNP200 ST7 DNAJA1 PCDH1 SLC26A11 MSN JPH4 PIP4P2 RMDN3 SPART UBE2L3 CUL9 PFDN2 SLC39A6 ANKRD13A YIPF3 NME1-NME2 NLGN2 TRHDE TMX1 SLC27A3 GNAO1 CDC42BPB SLC25A3 PTPN23 KCNAB3 SLC7A1 TFRC RDH11 PSMD1 HRAS VANGL2 CAPRIN1 DHRS1 KIF5B AP1B1 GNE MSMO1 GSTCD PHGDH RNF185 XPR1 SREBF2 IGF2BP3 POR NSF NPC1 MAPK6 CDS1 PREP TOMM20 ACVR1B CUX1 CCT8 SERF1A TOMM7 SRSF1 PDCD6IP VIM RAB3C VAMP2 PLSCR1 BMPR2 RNF13 MTCH1 ORMDL2 CD244 H1-3 VPS16 SYT11 DPYSL2 ANK2 FXYD7 SCAMP1 SCCPDH SLC38A2 SLC3A2 HGS COPG1 TANK PEX1 SLC15A4 SEC63 SLC2A10 RDX UBXN1 SKIC3 BSCL2 FKBP8 SLC19A1 TPM4 GRSF1 ANTXR1 UBE2N ATP5PO ACSL1 GOLGA7 SMARCC1 SCRIB ACVR1 XPO1 PGD CMIP MYCBP2 SCAMP3 ARMCX1 PRXL2A PTP4A3 GRB2 SC5D PGRMC1 CADM4 TFG UBR4 GPM6A NUP93 ABHD6 NSDHL PNMA1 COX18 CLCN3 NSFL1C DCAKD CYFIP2 CYB5B MTX1 RPS20 SMC3 RAB7A GPX4 AP2M1 TUBB IPO5 ZDHHC20 DCTN1 NAPA GNA13 CYP51A1 SLC4A2 MYL6B ARL3 CANT1 MYO6 WBP2 HSPA9 SPTLC1 TOMM40L CDH15 GNAI1 EPS15L1 TMEM115 JAK1 P2RX3 RAB5B RAB34 KIF16B MIEF2 PCBP2 ATXN10 LYPLA1 CACNA1B DCX SGPL1 YIPF4 BORCS5 SRPRB ACTL6A USP14 PEG10 RPS25 RNF5 TMEM70 SPTBN2 NDUFA6 EEF1A1 SLC12A9 KIF1B NAP1L5 ATP1A3 PLPP3 ZDBF2 SHARPIN GGCX HSD17B7 DLG1 SLC38A12 ATP8A2 SLC2A13 PLAA NDE1 SLC8A2 ASXL1 VDAC3 AGPAT1 VCPIP1 NDFIP2 ATP5F1A NUCLEOLIN NFXL1 IFNGR1 PPM1G RPL30 RNF167 CDC42 ALG10 OSBPL9 RPRM RUSF1 RPS9 PI4K2A IST1 MTARC2 MTCL3 ZPR1 GDAP2 C5orf15 RPS4Y1 HSP90AB1 EEF2K GPRC5B TOP2B ITM2A BAG6 SARM1 SPTAN1 SLC20A2 BNIP3L CD47 YARS1 CNNM4 XKR7 NCS1 TMUB1 VEZT ITM2B TMEM43 TMEM94 RAB10 INSR CAPZA2 MICAL1 CLCN6 VTI1A C18orf32 CPD MMP15 CNNM3 ACADVL ERH EPB41L3 RPN2 S100A11 HK2 SLC7A5 STAT2 SMC1A ERGIC3 APP LRRC40 GAP43 IKBKG TGFBR1 SLC12A2 KCTD10 EIF3M STEAP3 LRCH4 PANX1 SRP9 RDH14 LGALS8 IGF2BP1 LMAN2 SRSF9 NPR2 PALM SSTR2 SND1 FAM234A TTC7B TCEAL4 PRKDC CTNNA1 EXD2 KCNA6 RAB8B LINGO1 H3C15 UBXN4 SNAP25 BTN2A1 DRG1 LCMT1 NSG1 ASIC1 CHRNA3 SRP72 ARRDC3 FLOT1 GNAS SDC3 STX8 ATXN3 NEFM PRXL2B IGDCC3 CCT5 SEC61A1 TMEM59L PLXNB2 THSD7B YWHAG COX4I1 TRPM4 PAFAH1B1 EXOC2 KIRREL2 PCNX3 LMBRD2 NPDC1 ABHD17A H2AC18 TM9SF3 ACTR2 SNF8 ZCCHC3 ZMPSTE24 ATP8A1 CCDC47 STOM VAT1 CBX5 TMEM106B SLC4A8 TCAF1 THOP1 NDUFB7 UBAP2L SLC20A1 ATG9A NEXMIF SNX2 PLEKHM3 NISCH GPD2 MIOS SMIM14 CISD1 RTN4 ATP5PD GDAP1 BRCC3 FURIN AK1 ANO6 CPE JAM3 NOMO2 THEM6 LASP1 FDFT1 RAB37 CCT2 TUBA1B HINT1 COX5B NGFR ILF2 BMERB1 FLOT2 WWP1 ABHD16A RUFY3 TRIM62 BCAP31 ESYT1 CLCN4 STX1B ANXA6 NDUFS3 NRSN2 PAK2 H2BC11 AGPAT2 PBXIP1 DZIP3 ADCY9 L1CAM NEO1 ANTXR2 CYB5R3 TNFRSF10B UBFD1 ELMOD2 TXNL1 CLDND1 SH3BGRL3 SYT1 CEND1 TMEM59 TMSB4X RHOT2 FXR1 GNG2 UBE2M KTN1 MACO1 RACK1 UBE2O NDUFA8 CCNYL1 GNAI3 RRBP1 PRDX6 UQCRC2 PGRMC2 TMEM184C BAX ERCC2 ABCC1 SLC16A9 ATG2B ZZEF1 RPS17 HNRNPK OTUD7B DNAJA2 VAV2 HADHA TOMM70 THOC3 CADM2 NDUFB5 ITGA7 POLR2B MAPRE1 AUP1 INPPL1 LMNB2 TOMM40 GPRASP3 BCL2L13 FAS ADAM10 ATP1A1 CAPZB AARS1 TOM1 ABCB6 CHRNA5 RHOT1 TMEM87A HSPD1 DNAJC15 STARD3NL RALGAPA1 SVOP KRAS SRP14 CPT1A USP24 BIRC2 RHOA TRAPPC3 IMPDH2 TP53I11 S100A10 UBE2J1 GHITM MFAP3L FAF2 STXBP3 DHRS7

Column: mmc4.xlsx-Phospho_USP30_KO_Mito-Gene_Symbol
Genes (884): HNRNPUL2 PRKCI C11orf96 CLDN12 KSR1 GPM6B BSN CNOT12 NMT2 MREG UBR4 EPB41L3 MAP4 SOX11 SIGLEC10 MECP2 HNRNPA3 FLNB SCG2 MPRIP CBARP MARK3 CDK3 HTATSF1 MYL12B CACNA1H ABI2 SND1 EPB41L5 NUF2 PKN1 RELCH HACD3 VCAN ANK2 RABGAP1L CLN3 SIPA1L3 RBM10 POR ATXN2 PGAM1 NPM1 DCTN1 GFPT1 EPS15L1 CEP170 DCLK1 SNCG G3BP1 CTPS2 RFTN2 NPDC1 ADAM22 TMUB1 CDH15 TRIM3 ARGLU1 TOR1AIP1 PCBP2 BCR SYN1 FRYL DBN1 RB1 TTC28 STK11IP DACT3 EPN2 STAM BORCS6 RSF1 PTGES3 SLC44A2 MYO9B KCTD12 SRP72 TTYH2 ZDHHC5 FOXN3 NCK2 ABI1 RAB1A SHMT2 HARS2 ZDHHC18 SLC39A6 KCNB1 PTK2 FARP1 FARP2 ARVCF CFL1 MFHAS1 NEFL ZNRF2 LEMD2 VPS50 RALBP1 MARCKSL1 NUCLEOLIN PRKACA EPN1 PPME1 ZNF618 DHX29 NHERF1 DCHS1 SRPK2 GAB1 SBF1 PCBP1 ATL1 PPP1R7 RAD23B ADGRB3 HERC1 EZR GTPBP1 ARHGEF7 TMPO CDK16 CLGN TMEM230 CDK1 OSBPL8 IGF2BP2 PCNX2 CTNNA2 GMIP CTPS1 TMEM185A PCDH1 EHBP1 MAP3K7 OSTM1 L1CAM EI24 TJP1 CAMSAP1 SPRY4 STXBP1 PSMD2 ATP13A3 JPT1 FGD6 RRM2 VPS26B SPTAN1 RB1CC1 MYCBP2 MAP1B MAP7D1 PSD3 TWF1 PEX14 FRMD4A PSIP1 ZKSCAN1 FHDC1 ZZEF1 R3HCC1 MIOS DLGAP4 BLTP1 USP24 ABL2 BNIP2 TTBK1 SELENON ULK1 PSEN1 SDC2 ACAP2 DYNC1LI2 STUB1 UBAC1 LARP4B HDGF PIP4P2 SEMA6D LMNB1 ADAM17 NF1 SEMA4C MRTFB SACS FAM171A1 SRSF9 KHSRP TET3 SARM1 CCDC177 NEDD4L SRRM1 AFDN PARD3 SLC26A6 MPZL1 BAIAP2 FLNC EGFR PCYT1B GORASP2 PCNX3 SON SLC30A1 BET1L SLC26A2 STT3B TSC2 ERP29 SCRIB SLIRP TANC2 CDK13 ST13 N4BP1 TMEM245 LRRFIP1 MTX3 CDC42EP4 SYNE2 RTN4 SYNRG STK38L PRRC2B SNX27 NEXN AKT1 RRBP1 SPECC1 SLC35H1 MACF1 GAP43 ATP8A2 SYT7 EPB41 CCP110 ADD3 CD47 MTCL2 MATR3 CLASP2 CBX5 LRFN1 REM2 STK11 LSM12 NUMA1 TOP2A SLC43A2 HSP90AA1 GBF1 XKR7 HDGFL2 ADD1 MCM2 ANK3 APBB2 RASAL3 CCDC88B SRSF11 PALM2AKAP2 PSMD1 STMN1 IGDCC4 AGTPBP1 SEPTIN5 HNRNPA1 LRRFIP2 TRAPPC12 SNX15 FGD4 VIM AUP1 CHGB BLOC1S3 PLEKHA6 DNAJC5 FXR1 ROCK2 STX1A TOM1 LRCH2 SH2D3C PNPLA6 VAPB ARHGEF18 MYEF2 GOLGB1 CLCC1 PLEKHM3 PGK1 GIGYF2 HRC CANX AIFM1 ATP8A1 NLGN2 BRAF SLC12A2 AKAP12 CRMP1 NEFM RALGAPA1 SGPL1 KDM4B VDAC2 EPB41L1 MAP1A LYST IGF2BP3 NPR2 POLDIP2 RAB7A EPHB2 KCNH7 PTPN12 WASHC3 CHCHD3 HNRNPA2B1 EIF3CL CTNND2 CTTNBP2NL ERBIN TIAM2 TRIM36 GPC2 PITPNM2 GOLGA4 INPP5F EXOC1 PITPNC1 SSB SH3BP4 CAMKV KIF21A KIAA0930 ABR NAV2 NES GIT1 DOCK6 ARMCX2 TNC MAP3K13 EPB41L4A PACC1 PI4K2A PPP1R18 SYT4 NISCH PRKAB2 MCRIP1 CBL RETREG2 NSF HECTD4 OSBPL11 RALGPS2 REEP1 NCAM1 ITSN1 SORBS2 HID1 DAB2IP FAM131B FBXL2 SLC35B1 SLC35F6 ASAP1 CRTC1 SNAPIN TASOR2 PPIG RCN1 NBAS EIF4ENIF1 SLC39A10 EPS15 PANK2 DTD1 IGF2BP1 MAPKAP1 ADCY6 SLC1A2 USP8 CPEB4 TTLL12 EIF3G TMEM63B RIMS1 HYCC2 FRMD5 TERF2 KCTD8 CXADR SNX17 EIF2AK3 NRBP1 EIF4G3 ADD2 GPRIN1 MIGA2 CHLSN ROBO1 REEP3 PSEN2 ATM TCOF1 BICD2 FAM171A2 TRIM2 SLC9A1 ANKRD17 TFE3 CYB5B SMC4 TMX4 ARHGEF2 ABLIM1 TCP1 FNBP1L TRAM1 CCNYL1 RRAS2 MICAL3 PPFIA1 PLIN4 AAK1 GLCCI1 GRK5 PEBP1 PAXX CCAR2 LIMA1 STMN2 MYADM NECTIN1 CADM1 DUT NACAD MAP1S RPTOR ROBO2 STX7 GRK2 TSC22D4 MTFR1 EFR3B TDRKH ACLY CAMK2G DCX EIF5B RBM33 USP5 RAB11B PHACTR4 PEX11G HSP90AB1 DISP2 USP10 ZNRF1 OTUD7A PTPRZ1 PBXIP1 TRIM28 NRCAM PPP1R9B HYCC1 MGRN1 ATP2B1 SPTBN2 TBC1D10B CNOT4 CDC42EP1 TGOLN2 SDK1 PHLDB1 FGF12 CRELD2 PDHA1 MAP4K4 KTN1 FAM53C MIA3 MYH9 EIF2A GPRC5C ATG4B TRA2B ARHGEF11 SYAP1 FXR2 MIA2 RPS17 DOCK7 REPS1 HNRNPH1 TOMM70 GRIPAP1 PRKAR1A ATP7A AJM1 DLL3 RBM39 SCAP MAP2 FCHO2 TMCC2 PPP1R9A KALRN TLN2 CCDC150 CD2AP MFF ENSA PRKAB1 LAMTOR1 KIF21B HECW2 ARPP19 KCNB2 ABL1 DMXL2 TMEM163 EPB41L2 PRRC2A COPB2 SLC1A4 LDB3 PAK4 EFNB1 PALM UBAP2L PLEKHO2 FAM120C WIPI2 MTDH STARD3NL HOMER3 SUCO PKN2 EDC4 ANLN LARP1 ARHGEF1 PGRMC2 SH3BP5L ACTR10 ARHGAP21 RAD23A GNG2 AKT1S1 SCARF2 RPS3 SLC4A2 LZTS1 DPYSL2 C2CD5 GABBR1 STOML2 NEURL4 SLC12A7 ATMIN ABCC1 KHNYN RABGAP1 BCLAF1 SLC4A7 PRKCD NELFB NSFL1C CEND1 MPP2 ESYT1 ANKLE2 RCAN1 PPP1R2 ADCY9 PUM2 SLC20A2 CADPS SEPTIN7 AFAP1 CTNND1 SLMAP SPRY2 VANGL1 MARK2 CDC23 SPTBN1 SLC4A8 PGM2L1 PRKCG MON1A TERF2IP SHISA6 LRCH1 WDR47 PRRT3 KLC1 MON2 HUWE1 FOXK2 RTN3 ZYX STBD1 STK10 TRAK1 SEMA6A UBC EIF4G1 HDAC4 PPP1R14A FLVCR1 NHSL3 PLPPR3 EBAG9 DYNC1LI1 RAI14 RAVER1 DYRK1A RCN2 TBC1D5 CRYBG3 HDAC2 SNTB2 MCF2L MPDZ KLC2 SLC8A2 FUBP1 PKD2 BAG6 SSRP1 SBF2 CACNB3 SPHK2 MICALL1 FAM193A PAK5 SCFD1 ARHGAP5 DPYSL3 PRKRA PCDH19 TPPP DCP1B NRDC KDM1A DBNL SPECC1L OSBP ARHGAP42 TRAF4 RSRC2 PDZD8 PPP1R12A RBM6 HNRNPK RALY CDH22 MTFR1L PRKD1 TMEM132A MAP2K2 PNN NAV1 AKAP1 TMX1 TP53BP1 IQSEC1 MYO5A MDH2 CNOT3 LSM14A SHTN1 SAMD4B CLASP1 SEC16A KIDINS220 OCIAD1 ARHGAP17 CLIP2 DCTN2 SERINC1 TMCC1 PCM1 SIPA1L2 LAPTM5 SCD ARHGAP39 SRRM2 CCDC88A PRRC2C SLC45A4 PCDH9 KIF1A SEC31A PDPK1 CHRNA3 NRAP IMMT ELAVL1 SKIC2 H1-10 DYNC1I2 TBC1D15 MTCL3 KLC4 ARMCX3 NKAP BCL2L13 WRNIP1 PRKAR2A TRPM7 YBX3 TMEM169 MAP3K1 EXOSC9 CDS2 AP2M1 DOCK11 PPFIBP1 CCNY TMEM200A ARID3A SHROOM2 SPIRE1 AP3B1 DENND4A EXOC8 PIP4P1 CLCN6 PI4KA MAVS MLF2 WFS1 TMF1 TTC7B SENP2 PSD TACC2 SMPD3 FAM171B MSI1 SYNJ2BP GPRIN3 MADD PPP1CA SORBS1 CNNM4 USP47 MAPT PSMA3 TJAP1 NEO1 ELAVL2 NAP1L1 RUNDC3A STX1B GPSM1 BET1 BCKDHA LARP4 BASP1 CADM4 SUB1 ENAH PRKAR2B KGD4 RIMS3 SLC25A46 NUCKS1 AKAP13 ITPRID2 REPS2 TRIO CDH6 PALM3 FOXK1 PTDSS2 SVIL ARHGAP32 DCP1A YBX1 RMDN3 NF2 PPP1R3F RBM25 MAP4K5 SF1 EMD PLCL2 PLEKHA5 CAD NEK1 ACBD5 PLCD3 CCM2L GRM2 DENND2A G3BP2 MON1B STRIP1 STRN3 SLC35B2 CARHSP1 FMN2 BCAR1 MAPK8IP3 ARHGEF12 SEC22B MIEF1 WDR44 PCDHGC3 POTEF ATXN2L FBXL20 RAF1 HSD17B4 NONO ZNF521 NUFIP2 POU2F1 PGRMC1 COPA PLEC EFR3A CTNNB1 WIPF2 MYO18A CRACD EIF4B ARHGAP35 GSK3B RAPGEF1 SLK ADAMTSL4 FKBP15 TRAFD1 IGSF3 EPRS1 BCAM DLG4 PAK1 ALS2 FNDC3A PRKCE STRIP2 OSBPL3 SOX5 PAK2 REEP4 WNK2 NUDC RTN1 SRSF5 SLC16A2 USP14 WDR77 ERGIC3 LIMCH1 SRC DNM2 AP3B2 BICD1 SRSF6 SLC16A1 RABEP1 SYNJ1 EIF4G2 SEC62 CTTN PEA15 CAP1 PABIR2 KIAA1671 MARCKS EEPD1 ZNF385A
